Paper: PMC9982620
Gene lists read by software from the paper's tables and supplementary files (Rummagene). Names were converted to human gene symbols, whatever the organism studied; row order is not kept.

Column: mmc1.xls-Table_S1-Table_S1_36_angiogenesis-associated_genes_in_this_study
Caption: Appendix_spl_1-16_spl_
Genes (36): APOH, APP, CCND2, COL3A1, COL5A2, CXCL6, FGFR1, FSTL1, ITGAV, JAG1, JAG2, KCNJ8, LPL, LRPAP1, LUM, MSX1, NRP1, OLR1, PDGFA, PF4, PGLYRP1, POSTN, PRG2, PTK2, S100A4, SERPINA5, SLCO2A1, SPP1, STC1, THBD, TIMP1, TNFRSF21, VAV2, VCAN, VEGFA, VTN

Column: mmc1.xls-Appendix_1-Appendix_1_Co-expression_data_of_angiogenesis-associated_genes_and_related_lncRNAs
Caption: Appendix_spl_1-16_spl_
Genes (34): APOH, APP, CCND2, COL3A1, COL5A2, CXCL6, FGFR1, FSTL1, ITGAV, JAG1, JAG2, KCNJ8, LPL, LRPAP1, LUM, MPG, MSX1, NRP1, OLR1, PDGFA, PF4, POSTN, PRG2, PTK2, S100A4, SERPINA5, SLCO2A1, SPP1, THBD, TIMP1, TNFRSF21, VAV2, VCAN, VEGFA
